Paper: PMC4691241
Source: Rummagene, which extracts columns of genes from supplementary tables. Genes are given as human symbols even where the study used another organism, and not in the table's order.

Column: mmc2.xlsx-Common_301-Genes_commonly_up_or_downregulated_in_knockdown_of_WAC_RNF20_RNF40
Caption: < 0.05 down- or upregulated by depletion of the nuclear complex (Figure 1H and **Table S1**)  Table S1. Overlapping Genes and Pathways Regulated by WAC, RNF20, and RNF40 Knockdown, Related to Figure 1
Genes (285): COQ2 GPX8 HMMR RIMS4 PRELID3A DCAKD TRO CDK19 CD24 NOP2 PKIA PPRC1 NIT2 MRPS9 ARHGEF39 LLPH RPP25L NCLN ID3 THAP10 TRMT5 RNF114 CPS1 MSRA B3GALT6 UBA52 SLC2A6 ALPK1 RPRM NAA38 BRD2 ZMYM5 LPIN1 GNB1L SEC23B FADS1 NEDD4L PPP2R2A HSPB1 TMEM150A HEBP1 HEY1 SULT1A4 ABCB10 PPP1R3F EIF4H CCT6B SRI CD2BP2 CLTA FARP1 TIPE1 NAXE TMSB15A ABITRAM DARS2 BCCIP POLR3F ABCF2 DUSP5 FBLN1 TNS3 CPLX1 TNFRSF10D AFTPH BEX4 EFEMP2 H1-2 ATG10 UCP2 HBA2 ARMCX6 ACTA2 CCDC12 LBH FAM120C H2AC11 PAPLN RBM4 MFSD8 MYC PHLDA1 CRK TMBIM4 TPM4 SLX4IP SPRY2 CCDC92 LOXL4 MGST2 EXOSC5 TRIP6 CXXC4 SURF2 PCBP2 SYT7 RNASE4 NYNRIN CITED2 CKMT1A EMC8 TCEAL8 PTRH2 TEAD2 EIF2S2 EIF3B H2BC11 TGFB1I1 IRX3 TST SLC44A1 COL12A1 ATP11C RAN RNPS1 IL11RA H2BC12 EPAS1 CSTB TRIOBP GSTM2 MDK ZCCHC12 RLN2 VIPR1 ANLN POP4 BRK1 GCNT1 ALDH7A1 H2BC21 SMIM14 SEC24C PDCD2 NKRF NUCKS1 FLNB H4C15 FGGY ZWINT RAD51C UBE2L3 MESP1 UCHL1 MAGED1 ID1 SBK1 UBE2C ZMYND19 RAPGEF1 CEBPZ STOX2 H2AC19 TPMT TXNDC12 COMT EXOSC3 PHF11 TCEAL3 MSRB2 TUBB3 MTARC2 SIRT5 CGNL1 BMP2 PITPNB AURKB GCHFR RCCD1 FXYD5 SULT1A1 YRDC TUBA1C CCDC15 TCEAL4 RPL37 NUDT7 NME3 JAG1 PPA2 SULT1A2 NOP16 FTL COL5A1 ARL6IP6 TP53 PIGC HES5 EEF1AKMT1 FEZ1 MAGOH PHPT1 ALG10B ALG9 ELAVL1 LPXN H2AC6 MYADM H2AC18 TCEAL1 PIN4 VPS37B TESMIN H2AC20 CPVL KHDC1 PHIP TMEM187 ZNF362 RND2 GJA1 PDCD2L DECR2 ENAH SLC25A15 RSL1D1 MTHFD2 ATP6V1B1 USP11 FBXO4 SLC49A4 SPACA6 NTMT1 HACD1 OLFML2A ARMCX1 PITHD1 MRPL35 POLR1C EPSTI1 ATP6V0B KIF5C DYNLL2 STEAP2 AEN DPF2 FASTKD5 MGMT MBLAC2 PKD2 SLC2A10 CDC25B CCDC25 FZD2 FKBP1A NASP MRTO4 SPPL2A RBCK1 BEX3 EEF2KMT ZNF598 SUPV3L1 VEGFB TRAFD1 GSTM1 RBM12 CALY MST1 MAP2 EHHADH RGS12 PARM1 KLHL5 POLA2 TSPO ENTREP2 ESPNL ATRAID XPC F12 DKK1 LAMP2 ACSF2 TACC1 BCL2L11 PLTP MMP12 SLBP SLC16A9 BACE1 H4C14 ATP9A BAMBI PLAGL2
